Paper: PMC6710242
Gene lists read by software from the paper's tables and supplementary files (Rummagene). Names were converted to human gene symbols, whatever the organism studied; row order is not kept.

Column: 41467_2019_11632_MOESM3_ESM.xlsx-padj_0_05_log2FC_1-CD69_CD49a_CD103_NKG2A_CD16-_versus_CD69-_NKG2A_CD16-_NK_cells
Caption: Supplementary Dataset 1
Genes (153): AFF3, AGTRAP, AKR1C3, ALOX5AP, ANXA2, APOBEC3C, APOBEC3G, ARL4C, ATXN1, BACH2, BEX3, BEX4, C1orf162, C1orf56, CAMK4, CATSPER1, CCDC167, CCL5, CCR7, CD38, CD47, CD55, CD63, CD82, CD83, CD96, CD99, CDKN1A, CITED2, CMC1, COG3, CTLA4, CTSA, CXCR6, CYTIP, DAPK2, DDIT4, DUSP4, DYRK2, EGR1, EVI2B, FAM110D, FGFBP2, FRMD4B, FXYD2, FXYD7, GBP5, GLIPR1, GLUL, GPCPD1, GPR183, GSAP, GZMA, HLA-DMA, HLA-DQA1, HLA-DQA2, HLA-DQB1, HLA-DRB1, HLA-DRB5, HSH2D, HSPA1A, ICAM2, ID3, IFI27L2, IFITM3, IFNG, IKZF3, IL18R1, IL18RAP, IL23A, IL32, IL7R, IRAK3, IRF4, ISG20, ITGA1, ITGAE, ITGAX, ITGB1, ITM2C, JAML, KIAA1671, KLF2, KLF3, KLRF1, KLRF2, KRT81, KRT86, LAG3, LDLRAD4, LGALS1, LGALS3, LSP1, LST1, LYST, MCUB, METTL9, MLX, MRPL49, MSMO1, MTFP1, NDFIP2, OASL, PERP, PLAAT3, PLAC8, PLEK, PLK2, PLP2, PMAIP1, PPP1R2C, PTPN12, PTPN22, RAMP1, RAP1GAP2, RBPJ, RGS1, RGS16, RGS2, RGS3, RIPOR2, RUNX3, S100A6, S1PR5, SAMSN1, SATB1, SELL, SERINC1, SINHCAF, SLC38A10, SLC6A6, SMAD3, SMIM14, SORL1, SOX4, SPRY2, SPTBN1, SPTSSB, SRGAP3, STK16, SURF4, TBCD, TCF7, TENT5C, TGFBR3, THEM4, TMED9, TMEM123, TNFSF11, WDR74, ZNF331, ZNF600, ZNF683

Column: 41467_2019_11632_MOESM3_ESM.xlsx-padj_0_05_log2FC_1-CD69_CD49a_CD103-_NKG2A_CD16-_versus_CD69-_NKG2A_CD16-_NK_cells
Caption: Supplementary Dataset 1
Genes (76): AKR1C3, ALOX5AP, ANXA2, ANXA5, APOBEC3C, APOBEC3G, APOC2, C1orf56, CCL5, CD47, CD63, CD84, CD96, CEP78, CTLA4, CYTIP, DLAT, EGR1, EVI2B, FGFBP2, GLIPR1, GLUL, HECTD4, HLA-DMA, HSH2D, ID3, IFITM3, IL32, IL7R, ITGA1, ITGA5, KLF3, KLRF1, KLRF2, KRT81, LAG3, LDLRAD4, LEF1, LGALS1, LGALS3, LSP1, MGA, NDFIP2, NR1H2, OASL, PELO, PERP, PLAC8, PLP2, PLXNC1, PMAIP1, PPP1R2C, RAMP1, RBPJ, RGS1, RGS16, RGS2, RIPOR2, S1PR5, SAMSN1, SELL, SIDT1, SIGLEC7, SOX4, SPON2, SRGAP3, STK16, STMN1, TCF7, TGFBR3, TMEM123, TNFSF11, TPST2, UBE2F, WDR74, ZNF683

Column: 41467_2019_11632_MOESM3_ESM.xlsx-padj_0_05_log2FC_1-CD69sp_NKG2A_CD16-_vs_CD69-_NKG2A_CD16-_NK_cells
Caption: Supplementary Dataset 1
Genes (19): ALOX5AP, ARL4C, ATP1B3, CCNH, CSF2, FKBP11, FLNA, FXYD2, GNLY, GZMB, HLA-DMA, IFNG, KIR2DL3, KIR2DL4, KLRF2, PPP1R2C, RGS1, SELL, ZNF331

Column: 41467_2019_11632_MOESM3_ESM.xlsx-padj_0_05_log2FC_1-CD69_CD49a_CD103_NKG2A_CD16-_versus_CD69sp_NKG2A_CD16-_NK_cells
Caption: Supplementary Dataset 1
Genes (100): AKR1C3, ANXA2, ANXA5, APOBEC3C, BCL2A1, C12orf75, C1orf56, CAMK4, CAPN2, CCL5, CD2, CD27, CD38, CD3G, CD83, COLQ, CPNE7, CTLA4, CXCL2, DAPK2, DENND2D, DNAJB1, DUSP4, EGR1, FEZ1, FGFBP2, FHL1, FRMD4B, FXYD7, GLIPR2, GLUL, GNLY, GPR171, GSAP, GZMB, HLA-DRB1, HLA-DRB5, HSH2D, HSPA1A, HSPA1B, ICAM2, IFI27L2, IFITM3, IFRD1, IRAK3, IRF8, ISG20, ITGA1, ITGB1, KDM5B, KIF21A, KIR2DL3, KIR2DL4, KLF2, KLRF1, KRT81, LAG3, LGALS1, LGALS3, LSP1, LST1, LYST, NAA50, NFKBIA, NFKBIZ, NIBAN1, NINJ2, NUCB2, OASL, PLAC8, PLEK, PMAIP1, PTPN12, RAB27B, RABAC1, RAMP1, RBPJ, RCBTB2, RGS1, RGS2, S100A4, S100A6, S1PR5, SAMSN1, SATB1, SELL, SH3BGRL3, SLF1, SMAD3, SOD1, SOX4, SPTSSB, TCF4, THBS1, TKTL1, TPRG1, TUSC2, WDR74, YES1, ZNF683

Column: 41467_2019_11632_MOESM3_ESM.xlsx-padj_0_05_log2FC_1-CD69_CD49a_CD103-_NKG2A_CD16-_versus_CD69sp_NKG2A_CD16-_NK_cells
Caption: Supplementary Dataset 1
Genes (55): AKR1C3, ANXA2, ANXA5, BCL2A1, C1orf56, CAST, CCL5, CCNH, CD2, CD38, CD44, COLQ, CRIP2, CRY1, CSF2, CTLA4, CXCL2, DENND2D, DHRS12, DUSP4, FGFBP2, FKBP11, FRMD4B, GLUL, GNLY, GZMB, ICAM2, IFI30, IFRD1, ITGA1, ITGB1, KIR2DL1, KIR2DL3, KIR2DL4, KLRF1, LGALS1, LGALS3, MT1F, NIBAN1, OASL, PLAC8, PMAIP1, PPP1R2C, RABAC1, RBPJ, RCBTB2, S100A4, S100A6, S1PR5, SOCS2, SPON2, TNFRSF10A, TPRG1, WDR74, ZNF683

Column: 41467_2019_11632_MOESM3_ESM.xlsx-padj_0_05_log2FC_1-CD69_CD49a_CD103_NKG2A_CD16-_versus_CD69_CD49a_CD103-_NKG2A_CD16-_NK_cells
Caption: Supplementary Dataset 1
Genes (5): FXYD7, HSPA1A, IRAK3, SATB1, SELL
